Paper: PMC7228066 (part 4 of 4)
Source: Rummagene, which extracts columns of genes from supplementary tables. Genes are given as human symbols even where the study used another organism, and not in the table's order.

Column: pone.0226057.s004.xlsx-LY-Unnamed_6; pone.0226057.s003.xlsx-LY-Unnamed_6
Genes (2490): MYH10, RINL, BAG3, SLC37A1, KCNMA1, FAM120C, HACL1, KLHL24, LAD1, FBXW2, DAB2IP, ZNF367, APP, PMEL, LMAN2, SPTBN2, RIOK3, SH3YL1, SMOC2, TMT1A, MTCL2, GPLD1, HFE, EDEM1, LIPA, BCOR, WDR1, MYL12B, PLA2G12A, TMPO, DPM1, CSRNP2, NFIX, BNIPL, OSBPL8, HBS1L, RHOBTB1, RALYL, ANO7, MAGED1, ATP8A2, CACNA1S, SIGIRR, CCSAP, HES1, CERS4, GLYATL1, ANKRD2, TBC1D4, PSD3, GPR65, SP4, TOR1AIP2, UAP1, DUSP16, ECI1, KDM5B, AK4, GBP1, ANXA4, SEC11C, CTU2, HDDC2, SDSL, MAF, ZSCAN25, TRIM49D1, NEK9, DPP4, SEC24D, PHF23, PAG1, KREMEN2, TUBA1A, UGDH, RUSC2, TMEM109, SLC25A45, ITPKB, TAF1A, PODXL2, TMEM62, ZNF827, CASP7, TMX4, NSMAF, GRB10, MZT1, NECTIN3, PGC, CRISPLD2, NBPF12, PLAAT3, EEF2K, RASSF3, CTSD, SNRPD3, SLC2A3, SUN1, EPHA6, DEPDC1, PLEKHH1, SLC37A4, CPEB3, GGT6, RNF144B, FBXO16, ZNF441, KIF13A, NUPR1, ZNF513, COPE, SCNN1A, BEND3, THAP11, SDC4, PGRMC2, CRISP1, INPP4B, FCHSD1, TXNDC16, SEMA4A, CYP2S1, PPFIBP2, CDS1, KRT81, SMOX, DHCR24, CHSY1, HOXA5, DNAAF2, FHIP2A, MAP3K8, FITM2, CD59, TUT7, SLC35F2, IL6ST, MAGEA11, ELP5, LGR4, ARHGAP1, SLCO5A1, LRWD1, ADAM8, RCL1, FMN1, LAMA3, MCM2, ADAMTS7, PDE3B, NCAPD2, RAB40B, TPPP, DRC10, ACTN1, FRK, LSG1, PCNX4, MTMR11, TBL1X, FBXL3, GUCY1A2, CEBPG, GSTM3, DAPK3, ZNF608, TAPBP, YWHAQ, TMEM47, ARID5B, BDP1, EHF, CYB5R2, TBC1D2, CD9, TMEM9B, SELENOS, MPP3, GLB1L2, CGNL1, BCAR3, ZNF835, GPER1, S1PR3, TMSB15A, NCAPD3, MRPL54, CPNE3, NEK10, TUBA4A, TBC1D10C, CYTH3, CXADR, SH3BP4, SMARCC1, CELSR2, MTOR, DSEL, SELENOK, SLC2A1, EML1, RHAG, GREB1L, RGS3, STEAP1, TNS4, H2AX, SLC7A5, ALDH1A2, GCH1, DIAPH1, ZBED11, METRNL, LIF, PPARGC1B, GCLM, AJUBA, ATP8B1, RBP3, RPL26L1, GPR137C, C2CD2L, PTPRQ, BAZ2B, TTC7A, PPP6R2, STARD4, STRN3, CAD, CEP290, PTPRN, NTNG1, KBTBD8, ALAS1, ERICH1, CTDSP1, H4C8, CDK2AP1, EFNA5, AKTIP, SLC10A7, USP15, EIPR1, RASL11A, LRRC73, ZNF714, NT5DC2, IL1RAP, ABCD1, ANTXR1, HES6, ATP1A1, GALNT7, NELFCD, TNS1, ABCC1, KCNN2, SERPINA1, NR3C2, TJP3, PRSS27, MMP24OS, PPARD, TMPRSS3, PHKA1, SH3RF1, BFSP1, MTMR4, ATP7B, BCL10, RNF223, EMP1, CTNND1, GAB2, MGAT4B, TP53I3, ZNF385A, ELAPOR2, SYBU, PDE9A, G6PD, ADD3, KIF5C, SLC19A2, PFKFB3, ANKRD16, SLC47A2, ADH5, RFLNB, PCP2, PRDX5, CEP57L1, LAMA1, CALCOCO2, ANGEL2, SMARCA2, TAGLN2, TSPAN15, KCTD3, NKX3-2, CACNA1G, MAML3, CDC42BPB, TVP23B, HIGD1A, HAGHL, NHERF2, PTGR3, RSPH3, CHRNA2, TRIB3, CCPG1, IFRD1, RREB1, GDAP1, ASF1B, DNAJC1, ILDR1, MALT1, BEX4, CDC26, COBLL1, UBL4A, BZW1, OAZ3, PYGO1, H4C9, SIK3, PCDH1, AURKB, ELFN1, ABTB2, ATF3, MPHOSPH9, RHOBTB2, HPN, SLC12A2, DHTKD1, LRRTM4, WASHC3, ALDH9A1, RELL1, MMD, ZNF765, POLE4, LRRC45, MRPL11, FMO4, CFAP184, ASAH1, MRAS, TFDP1, TCF7L2, CDC42BPA, RAB31, SF3B5, KIF3A, KLF4, ANKRD44, VPS13A, PTGFR, SGCB, ACBD5, LASP1, ITGB7, NR6A1, CNTN2, RASSF4, CLDN7, SLC25A17, C1QTNF6, CARNS1, AHSG, KLHL1, KRT80, SLC24A3, OGFOD1, CROT, KY, PPM1H, EDF1, SP100, NDEL1, SSH3, NFE2L1, GATA4, SLC52A2, SLFN5, FAR1, TPBG, PLXDC1, FAN1, OPLAH, NKD2, CCDC9B, CTBP2, FDPS, FOS, STARD5, MCM7, SASH1, YPEL1, ITPK1, FRYL, FCMR, C1orf116, KLHL17, PRMT6, SPEN, RNF122, SORT1, TPD52L2, NAT2, DCLK2, LDLRAD3, COMMD7, B4GALNT4, DACH2, FKBP5, B4GALNT2, NPC1, OPTN, VSTM2L, TMBIM1, CAPN13, FOXN2, PTCH1, CDK1, MID1IP1, ABCD3, SMTNL2, ZNF677, LONRF1, MAP2K4, HLA-F, MYD88, GABRG3, MEN1, PFDN6, FAM217B, RFX5, ZNF395, BRD2, G3BP2, CHD7, CLDN4, DOCK4, CCDC174, STYXL1, WDR36, PDE10A, AR, SEC22B, FSBP, C1orf21, CAPN12, PHLDA2, GZF1, ATP1B3, LARS2, PCDH17, GBP3, STXBP2, CNOT8, SEC14L2, ARC, RNF150, DIP2B, LZTFL1, PLCD3, USP43, HMGCS1, GARS1, CEP128, LRRN1, ZCCHC8, MAP3K4, USP18, PLA2G6, RASGRP1, ZNF74, ST3GAL1, FOLH1, MAGI1, RNF157, MAP1B, PPP1R14B, MED12L, GNMT, SIDT2, KIF13B, ZCCHC24, RHOC, RER1, VWF, ZNF18, RET, MSI2, STON2, EPOP, ANXA11, SLC16A10, PARP4, FZD4, ATAD2, TWF2, SPEG, MKLN1, SLC6A9, SLC25A11, PRKCD, H1-0, MEF2C, LGMN, MYO1D, RAD54B, PHYKPL, SERINC2, F13A1, ZFTA, CAMK2D, TRIM56, H3-3B, GNB4, PRKAA2, TRAPPC11, TGFBR3, MMAA, RAI2, EIF1AY, SESN1, SOX12, BAHCC1, LONRF2, SLC47A1, TLE1, RXRA, BMPR1A, BPIFB1, MEX3A, SLC30A1, RNF24, MAP3K6, AGRN, CUEDC1, PMM2, KIF1A, NKX3-1, C6orf132, SMPD1, CSNK1G3, AAGAB, AREL1, NDUFAF2, GCG, IL1R1, LPIN3, ADGRV1, FRMD3, TP53, MARS2, HMGB1, CKB, GRAMD1C, SLC17A5, RUNX1, DIO1, KCTD11, ADAM22, CARMIL1, CORO2A, EMB, SLC41A1, SLC25A13, TTR, CBFA2T2, RGPD8, L3MBTL3, AFG2B, ZMYM3, OSTF1, DDIT3, C9orf40, NOS2, MOGAT2, PIEZO1, IFI35, LLGL1, CHD9, B4GAT1, SLC9D1, ADARB1, GAMT, ATP13A3, PGM2, P3H2, C11orf71, SCARB1, NUCKS1, NPR3, ZCCHC10, ZFAND3, RRAGD, LOC122513141, CRIM1, ODC1, ST7, RGPD3, SELENOM, TMEM50B, FAM222A, NUDT9, ELL, PRR13, EHBP1L1, IGSF3, BBS10, MMP11, INTS7, ABCC4, FOXN1, CCDC71L, KLF15, DNAJC12, PTP4A2, BCL7A, ZMAT2, ENTPD8, SRPRA, SLC5A3, CCNA2, PAGE4, KCNK1, SLC38A12, NBPF10, HSPA4, ACTR1B, SP140L, SLC29A1, HEBP1, HGD, ANKRD28, TIMP2, SUMO2, PLK4, EMC3, CHAC1, C1QTNF9B, HSD17B7, EIF2AK4, ABLIM3, SEMA3F, ABHD10, PDLIM4, PPFIA2, PIM1, ACAA1, LAMTOR5, XAB2, MYCBP2, CAMK1G, DLG1, SLC12A4, TRAFD1, PIK3AP1, RNF170, NFE2L3, SPRYD7, RHBDF2, MAB21L3, AHNAK, LMAN1, ALS2CL, SLCO4A1, CDK8, MSRB3, CTNNBL1, ITPR3, CBL, FKBP9, IQCN, CCDC167, ELF1, MRPS33, IL17RA, ATP6V0D1, FARP2, ACO2, TCAF2, VTN, NPY1R, CARD6, RDH11, USP31, PYM1, CHST8, UCK2, RNF166, PTPN21, F2RL1, ANKRD29, STAG1, TBC1D8, GPRC5B, EEIG2, RRM2, LIMS1, MMP15, ORC1, PRTG, HLA-C, NDRG1, YEATS2, ZMYND19, SRCIN1, TLE3, GSTT2B, ALOXE3, ESR2, GSTA2, SCD, TSC22D1, PRKAR2B, SLC10A3, FBXO38, SLC38A4, BCAP29, IRF2BPL, PELI1, AARS1, TGFA, GPR176, KANK3, FAM8A1, PGLYRP2, CWF19L2, PTBP2, SLC50A1, LDHD, SLAIN1, CCND1, ARHGEF4, AGO4, RTKN2, F5, COL4A2, CKAP2, SPRY1, MYADM, ANKRD13C, TSPAN8, FHL2, IL1B, ANKRD11, CDC34, ZNF614, ZNF595, RHOD, FANCM, FGFR3, ADRA2C, CEP70, SLC29A4, LAG3, RAB23, NBPF9, CRIP2, BCL3, SLC12A7, UNKL, EVC, APOL6, XPO6, TRIO, NUCB2, CST4, SYTL2, RMC1, CRISP2, ARF4, WDR18, UFM1, OGFRL1, IQSEC2, TRDN, CHURC1, RFX7, ERCC6L, BDH1, MCEE, FLRT2, PPIF, ABCC11, FANK1, H2AZ1, ROCK2, OCLN, JAM3, APMAP, DEPDC1B, SH3GL3, FRAT2, CLIP1, GALK1, BIRC3, ST6GALNAC6, THRB, WDR5B, ATP2B1, CCDC110, GLT1D1, IRX2, RAB27B, E2F6, IFT80, MAPK6, SALL2, SOCS2, USP6NL, KIF11, PFDN5, CACNA1H, IKBKG, ODR4, SMC2, UBE2G1, RPS6KL1, NATD1, ACTB, SLC1A5, ELOVL4, RNF145, KLK11, PLEKHG6, SLC16A8, FAM117A, ADAMTS1, AFF1, SPRY3, LGI3, LDHA, FUT3, RGPD5, CALM2, COG5, SAP30, H2BC4, RGL2, SPCS3, CHPF, YIF1A, GCNT3, TCF3, ZHX1, SLC38A10, TFF1, LCA5L, PMEPA1, RPS6KC1, PANK4, IVL, SLC38A1, MAOA, SYTL4, HMGN2, OSBPL1A, MOB1B, NCOR1, CD24, EHD1, KIF20A, DSTN, OSGIN1, ZNF850, PSEN2, CCDC88B, OTULIN, SKIL, MXD4, ARRB1, HS3ST1, EPPK1, TSLIG1, DCLRE1B, MINDY3, WNT4, CDKN1C, IL1RAPL1, KLF5, RGPD2, EPAS1, HPX, LGALS4, MYOZ1, TARS1, EMG1, FAM13C, UBALD2, PPP2R2A, SKP2, SLC26A1, ATG2B, TENM1, SPECC1L, WDHD1, LRP1, ELOVL5, HNRNPH2, SLC15A2, ABHD17B, OCEL1, MB, GMNC, CCN1, KLK15, TPCN1, DNMT1, CTNND2, CASKIN1, SYNJ2, LIMS4, IGFBP3, GPRC5A, GDF15, TAX1BP3, HSPA1A, SECISBP2L, MGST1, LPAR3, SH3D19, TTK, FUT9, ACSS1, SLC7A6, PLA2G4D, TPPP3, BCAR1, NCCRP1, FLT4, PHLDB2, RPS6KA4, PCDHB11, HOMER3, SLC35F6, UGT8, ZFP30, KBTBD7, LIN7A, LLGL2, CRACD, FAXDC2, MAPT, NUP93, VWA2, SLC2A13, HSPA4L, HSD11B1L, GTSE1, FSCN1, ANKH, P2RX2, CASP4, FAM13A, RNF20, SP8, OSBPL6, DNAH3, ABHD11, MAP4K4, AJM1, DRAM1, FADS2, SSBP3, RELB, GRK1, PMP22, N4BP2, NUDT18, EEPD1, TMEFF2, EPHA7, CST2, POLR1D, NCKAP5L, CLMB, ZMIZ1, MAP2, TFCP2L1, DIPK1B, PRKD1, MIEN1, RARB, HOXC9, CYP2E1, MAP2K6, C15orf61, PHIP, CD55, DEGS2, E2F1, IMPDH2, EFS, ZBTB10, INF2, TUBB4A, TLR3, RAB24, MYCL, SCD5, ISG20, NDRG2, ZNG1B, IRX3, PTPRH, BSDC1, NDUFB2, ZNF273, ACSM1, SLC25A30, ITGB6, NBPF14, IKBKB, GABRB3, SLC22A5, PERCC1, SMURF2, ZSWIM6, FHOD1, C17orf58, LBR, NCAPG2, ADRB1, PTPN13, PCSK6, TIAM1, DLL3, FZD5, CLHC1, TGIF1, CYP2U1, MINPP1, ZNF385B, PDLIM2, LRG1, FADS3, H3C6, MYO1E, AMACR, PRELID3A, PAQR4, LOXL1, NECTIN2, TUBB4B, RAB5C, BAMBI, ZNF165, ZNF667, KCNJ11, SEC62, LHFPL2, PFKFB2, ZNF275, EDAR, UGT2B17, CEP295, ERAP1, ZBTB14, KRT18, POLR1F, CYB561D1, SIM2, FBXO31, MYL6, SLC9A1, GPR158, SP3, CPOX, CREBL2, PXYLP1, RGMB, GREB1, KLF10, LAMP2, EDA, YARS1, ATP6V1F, JDP2, ARHGAP28, SCN1B, UHRF1, LNPEP, RAB29, LPP, SCUBE1, TNK2, VPS26B, SUFU, NASP, SMIM15, GATAD2A, SPAG1, DBI, TCF19, CBX2, SLC30A4, MOSMO, RGPD1, ATP6V0E2, PIP, MMP16, ALDOC, VWA5B2, USP33, MMUT, TMPRSS13, ATP2A3, NMRK1, HTRA1, MUCL1, ZBTB40, KDM1A, SLC33A1, ATXN7L3B, ACTN4, SPATA13, PTN, SCARB2, SFXN2, SPOCK1, NRXN3, BANK1, RAPGEF5, IL17RC, PELI2, NDFIP2, GCOM1, ADGRL1, PCDHB5, IQGAP2, EIF2S2, GMPPA, IFT25, NEBL, EHMT2, SH3GLB2, SLC35A2, WLS, ACADL, PCM1, EXO1, NAALAD2, MSMB, GPX8, PRRT1B, LRRC14B, HMOX1, LTBP2, MYB, SI, EZR, ADGRA3, NFKBIB, C4orf46, ITGA1, KIF3C, ZNG1E, LAMB3, TTC21A, ZBTB39, UBE2E3, PALS2, MTURN, SLC16A7, UGT2B15, RNASEL, FOXN3, MEX3B, SMIM14, SAGE1, PIK3CD, SCAMP1, CCDC141, MMP24, LIMS3, PCK2, POU2AF2, ZDHHC20, TG, CENPN, PEX11A, FANCI, QKI, NRARP, FAM110B, NHSL1, ZNG1F, RASAL2, PCYOX1, PDLIM7, IMMP2L, SACS, SLC9A7, ZFP28, GDPGP1, CHCHD2, MGAT4A, RRBP1, RAB3A, PDHX, MAT1A, GTF2E2, DARS1, EDEM3, JUND, PHAF1, DNAJC10, THSD4, TRAM1, GRIK2, TNFAIP8, TRIM49D2, UQCC2, PAK1IP1, TAB3, SIX4, MEGF8, USP13, CETN2, DIRAS1, PNLIP, PEG10, ASRGL1, CPE, MFHAS1, VLDLR, CDX2, TFPI, H2BC8, DDX47, LBHD1, SLX4, MAPKAPK3, NUDT3, TRAF4, DCK, TP53INP2, OTULINL, ADO, THRA, TJP1, PPFIA4, TNFAIP3, FAM135A, ST3GAL5, LIG3, GNPDA1, PCDHB8, ZNF703, TMEM87A, CLU, DFFB, SLC26A2, CA12, TCOF1, SPSB1, ACAA2, RIT1, PIAS1, NSL1, PPP1CB, PHF6, RAB3D, ASB13, ARHGEF37, KNTC1, SYNPO2L, DOCK11, DDX55, RANBP3L, NREP, IL16, ELF2, DGKH, CTNNA2, CUX2, METAP1, FGD4, TRIM24, TTC6, FYRD1, DENND1C, PPP2R5D, TTC7B, TDRD1, TDRP, UQCC4, APOLD1, SCARA3, VDR, NR4A1, MACROH2A2, ZFYVE21, SPART, HLF, PTMS, C5AR2, SEMA6D, DENND1A, SLC25A25, HSPB8, ELOVL2, RRAS, DNAJB6, RHOU, TTN, MIMS2, ABCC8, MAGED4, BROX, ATP1A2, AIFM2, SMIM10L2A, DNM1L, REPS1, HMGCR, AAK1, MBD3, RIMS1, TMEM79, ADAT3, TCAF1, ZNF362, HDAC11, OAT, FAM111B, BCL2L11, CBLB, ARHGDIA, AMHR2, SOX4, LMNB1, CIB1, CYP4F8, EPHB4, FEM1C, IRS1, ELOVL7, ATP7A, HMG20B, ZNF589, TRIM28, WDR3, TMED3, RASSF1, THSD7A, CPNE1, PBX3, NAP1L1, FDX1, RNF14, PCDHB6, TGM2, MAGED4B, DCPH1, ERBB3, PCNA, CEACAM1, DAPK2, SLC37A3, NHERF1, STX2, FAM153A, BBS4, DRC8, CLDN8, PRPF8, AKAP1, CLMP, SLC43A1, ORMDL2, CNN2, ZBTB44, SORD, SH3GLB1, ITGAL, SLC16A2, TMEM140, RNF2, TXNDC15, SLC25A36, ACTA2, HDAC2, LMTK3, RMI2, SPIN4, FBXW11, CLEC11A, SRD5A1, SYNE3, PLCD1, PLAC1, ZBTB7B, SCGB3A1, FOXP1, MARCKS, MEX3C, PSMA3, PDLIM3, TIGD1, MYH9, CCDC138, SOX11, TTC13, WSB1, SMYD2, SREBF1, SEPTIN10, DLG4, GNA11, STC2, NR2F6, CEP44, GSTA1, F2R, NR5A2, RND3, TENT4B, OAF, ZYX, ATP6AP2, SH3PXD2B, MPZL2, SLC35E2B, PCSK5, CDC14B, ACP3, TOP2B, ELK4, CLGN, ORC5, RIC8A, CERT1, PKIB, MAGEA10, TENT4A, SNAPC2, RHOB, FAM162A, ACADVL, NAV1, NOA1, BUB3, DEFB132, CSRNP1, CDYL2, AKAP12, MAP9, SWI5, TRAF3IP2, NCKAP5, SCARF2, MLLT1, CISH, PSORS1C1, ARL6IP5, ADGRG1, TMC8, ATPAF1, RRM1, ASGR1, CTNNB1, SSR3, LMAN2L, BOK, ATP6V1D, ZIC2, TTC14, RANBP2, MICU2, LY6E, SELENOT, CDK4, POLD1, CYP3A43, PTS, PCDHGA10, TMEM131L, CRYBG3, BATF, GSTK1, SYS1, HSPA12B, LNX2, ME1, RTL10, HUNK, MT2A, MYO1B, ROBO1, ATP13A2, STEAP4, ABR, SYT17, ARRB2, KCTD17, MBOAT2, SLC39A14, ETV6, PPM1M, SUB1, FLOT2, GAS6, BBC3, PLXNA2, ATP12A, CCDC85B, BRCA2, HEBP2, ABCB11, ZPLD1, PLXNA4, HECTD4, CHKA, BMI1, TNFRSF12A, ATXN2, CYRIB, GASK1B, MCCC2, LIX1L, TMED9, SGTB, MBLAC2, ALDH1A3, ARG2, ZBTB1, CENPW, WNT7B, BORCS5, MAN1A1, ANKRD13B, ST6GAL1, TBX4, NVL, NPTX2, PMAIP1, WFS1, SGPL1, ABHD17C, GBP2, FAM3C, MYEF2, MAPK11, CLIC4, FANCA, AMFR, BACH1, STK17B, CNKSR2, PLIN1, CLCN2, OVOL1, SLC23A2, RFK, NCOR2, ETNK2, DIP2A, SBK1, OCIAD1, MCM4, ERLIN2, TBC1D10A, HTRA2, EFNB2, WIZ, SETBP1, EPHB2, MED11, TMCC1, HEY1, MAP3K20, SYNJ2BP, AMMECR1, KCNC4, PPM1J, CD82, CDKN1A, YOD1, POFUT4, RWDD2A, B4GALT1, LSM11, HSPB1, FNDC10, ARRDC3, OSTC, COL2A1, ATP2C2, ZNF71, HEG1, CMTM7, TFRC, RNF181, ARSJ, PLPP1, CTR9, SLC25A42, NUDC, MRPL52, P4HA2, SHROOM3, KCNK3, ATP8B3, CLIP2, MIER3, CYP4F11, CBLL1, UAP1L1, GJB1, AKNA, MEIS1, ADGRL2, IL32, EPHA2, PHLDA1, PDZD11, C8orf33, GEMIN4, GDPD5, MIPEP, KCNG3, ZNF823, MPC1, SCPEP1, ZFP36L2, FOSL2, EGLN2, SNAP91, RAMAC, DAGLA, SOBP, MYO6, FERMT2, NINL, SLAIN2, SPTBN5, BEND4, CDCA4, SRP54, ABTB3, MYO7A, IL17RB, PTPRM, EML6, BBIP1, TRIM36, HOMER2, TRIM4, POU2AF3, C22orf23, GANC, CSRP1, NUP62, SPPL2A, SLC25A10, RHOBTB3, ARID2, CDKN1B, POLD4, STEAP2, SPOCK2, PHGR1, SH2B2, SMARCD1, EDN2, AASDHPPT, RDH10, NBPF1, FAM117B, YPEL2, MEAF6, MCM6, H4C15, GZMM, RPS3A, ANKS6, IQSEC1, FNIP2, PRDX1, NCAM2, KLK13, IRX5, SBNO2, JAG1, CD34, TMEM158, PKP1, DDB2, CDK3, CRB3, BTG2, TMEM45B, LPGAT1, ANXA9, PNPLA7, HM13, SYNPO, EGF, PSAT1, TAGLN, RBM24, TSLP, NEO1, MID1, CLEC4M, WWC3, FZD9, H3C10, TSPAN33, PGPEP1, C9orf152, PASK, NIN, FOXD4, FZD8, NCOA7, SF3B3, CACNA1I, TMC3, AMER1, EPB41L4B, FRY, IFITM3, CYSTM1, SELENOO, ALDH3A2, SARS1, DCST1, MINDY1, ZWINT, ADM2, RAD21, RNF10, NME5, RAB1A, HES2, MYC, DDC, LYSET, OTX1, MSH6, DAD1, GPR161, CCDC24, H2AC6, VIPR1, GLUD1, TFAP2C, COL1A2, ZMYND15, PER2, PET100, TLCD5, COL12A1, TTC21B, IGSF21, BORCS7, USP49, ASCC3, ORAI2, MTMR9, PEG3, KRT15, ELMOD1, DVL2, RTN4RL2, EHD4, ZNF142, FOXC1, CCDC57, GUCY1A1, SCNN1G, TMEM255B, TPD52, CES3, CCDC12, AMIGO1, ZNF652, MREG, KDM2B, PRRG4, LOX, KRT8, MSX2, SLC7A11, MKRN3, CHD6, AFAP1L2, LRRC32, GPT2, GRIN3A, LPXN, GALNT10, IL2RB, NEXMIF, SIPA1L2, PLEKHA7, KCTD21, AIFM1, OCRL, PLCH2, CDK14, SAMD9, DOK7, TRRAP, NEDD9, ZNF805, CFAP69, PACS1, DEGS1, TRMT1L, SOCS1, CNOT6L, MAFB, RCAN1, TCF4, SHROOM2, BACE2, TMTC2, PTPRE, GRHL3, SPTBN4, FBXL17, NUMA1, TACC2, SCAMP2, ZNF354C, PLEKHA5, CEMIP2, TMEM38B, WWC2, OTUD7B, NBN, AMOTL1, FRMD8, CEBPB, ANO1, POLR2F, COMT, TPM3, FBXL5, PPM1D, FECH, CYB561D2, MEX3D, SORBS1, EBPL, SWT1, SEPTIN9, MIDEAS, RBSN, PHF12, RHOV, USP10, TOR4A, POTEI, SLC39A10, THEM6, ARHGEF2, MORC4, RAB4A, ARPC4, ACVR2A, GNAI1, CAPN8, CSNK1A1, MLLT3, CPLX1, ROM1, RTN4, FAM174B, PNRC1, MAGI3, GARRE1, POT1, NEDD4L, FAAH, PPFIBP1, KHDRBS1, CYP4B1, WBP4, PRKX, SEMA3C, PKNOX2, SERTAD1, ESPN, HSPG2, TMTC4, CHST12, MGAT1, TPRN, KLHL29, PRIM2, MAFK, AHCTF1, RNF34, NPAS2, EPHA8, CAMKK1, QRICH2, ZNF264, NAP1L3, ARMCX3, SOAT1, HR, ZNF618, GAS2, ZSCAN12, TMED2, FAM171A2, DSC2, EEIG1, DOCK7, HIBADH, ARHGEF17, FOXM1, PRSS22, ZNG1C, AIDA, KITLG, ZFAND2A, ZNF304, SH3BP5, RGL1, SLC44A2, AQP3, FAM234B, FKBP4, CD63, IPMK, EMD, PPP1R15A, TRERF1, LRP12, MCFD2, GOLM1, TBL1XR1, GSE1, GLA, ZBTB25, CNDP2, CYB5A, SGPP1, IGF2R, JAK2, CAPN2, SLC4A8, UTRN, LYNX1, PCNX1, CEP170, TMEM121B, PLPP6, BTG1, KDM4B, PRKCI, ZC3H14, PTPN6, FAM177B, IL4R, THRSP, PEBP4, ASCC2, DISP2, PPM1F, SHISA2, PRKCA, CTSH, INTS12, EPHX2, POM121, BRD3, TOB1, MMP13, NBPF20, COL16A1, PGAM4, TTYH2, PER1, PRSS23, IER5L, COQ8A, MTERF2, GSTCD, SIPA1, HK1, B4GALT5, ESCO2, SEPTIN3, CSAD, SUV39H2, CHD9NB, MYOF, EPS15L1, PPP2R3B, ZNF654, LRP8, SAMD15, ELF3, EMP2, SOX13, SLC19A1, BRI3BP, CLN8, WWTR1, RYK, CNKSR3, TINF2, H2BC21, REXO5, ETFBKMT, CHCHD5, MCM5, DNPEP, TMF1, CFAP36, GALNTL6, BCORL1, CST1, ATF4, TDRKH, KIF21A, ROPN1L, PRKD3, H4C14, FTO, SLC22A15, UFC1, ARFGEF3, RNF130, SPRED1, TBC1D1, ENTPD3, BCL6, HLTF, BEST3, FANCE, VPS26C, SLC3A2, HIC2, PLEKHO2, OSR2, PLCL1, PELP1, CHD8, SMCHD1, EFCAB12, RGPD4, WNT5A, PHTF2, IL20RA, UPB1, ZFP36, GADD45G, TMPRSS11E, CST3, C6orf52, CDC42EP1, CCDC17, FBXO28, FNBP1L, BLVRB, ADAMTS12, AKAP13, MYDGF, SLC67A1, RPLP1, SAMD12, PFKP, AQP4, BACE1, ENOX1, PTPRS, LPCAT4, UNC93B1, LPIN1, PNKD, UXT, RAB37, ATP2A1, ITGA6, BICD2, GCNT1, DUSP2, ATP8A1, GYG1, VEZF1, GINS3, LRRC20, ANG, ARHGEF26, FBXO45, TXNRD1, SLC35B4, PPP1R14C, FLNB, TMEM120A, GTPBP2, OXCT1, ALDH5A1, TRIM35, CNGB3, ABCC5, LHX2, MMS22L, ELP3, CAB39L, PGR, PRPS1, EPN2, CD22, TUBB, ZNF470, SNX30, CCDC160, CFL2, SLC2A4RG, LUZP2, CREB3L4, STX3, E2F7, PALLD, EEF1E1, MATN2, YDJC, MLXIP, SPATS2, SLC45A3, BBX, MYZAP, TUBE1, MIIP, SELENOP, ATP11A, PHF8, PHPT1, IRF7, SIAH2, NIT1, ADAM7, FLNA, PRKACB, TLCD3B, CDK5R1, LRIG1, ITGA8, GYG2, MICAL1, CEL, SLC52A3, SGK3, AGPAT3, NAT1, CCDC186, OS9, DDIT4, TMCC3, USP35, NAV3, SLC2A8, FAM135B, ARHGAP35, ID3, GLP1R, C22orf39, FASN, RPS6KA6, ZNF454, TLCD1, MAP2K3, CAMKK2, DGAT2, APOL2, TMEM168, ASPH, SLC45A4, TUBG1, CARS1, CACNB3, TUFT1, PLXDC2, ATP8B2, CXXC5, PSME2, CEP68, RGPD6, SLC2A12, FAU, TGIF2, ID1, GLB1L, HNRNPF, KANSL1L, AADAT, MTHFR, GLUD2, NIPSNAP1, ECE1, SSR4, BTBD2, ATF5, GPR27, AGT, CNIH1, SH3BGRL2, SLC27A4, XBP1, EIF1, ATP10A, TMEM64, NBPF11, RPGRIP1L, GOLGA8N, RARA, XXYLT1, TDP1, MACROD1, CABLES2, CCDC126, GLIPR2, TMBIM6, ZDHHC7, NOTCH1, AP1B1, FYN, CHST14, ID2, CBLN2, TFG, BCL7C, HDHD5, BCHE, GSTT2, SESN3, AOPEP, REPS2, NUDT2, ITGB5, GCNT2, TM4SF1, VASN, EPHB6, BHLHE40, GOLPH3L, SLC7A7, CTPS2, DUSP7, CAT, TBC1D16, CLSTN3, STXBP6, ARHGEF18, HOXC13, TMEM201, SYNE2, DNASE2B, PACSIN2, SPECC1, DUSP1, GSN, PKP2, PARP8, SLC1A2, SEMA6A, SMARCD2, RUNX2, LDB1, TLCD3A, EAF2, PPM1A, FBXW4, GUCY1B1, MAP3K14, EPHA3, PTGER4, NFIA, GHR, HTRA3, STXBP5, PLCB4, GPAM, ARFGAP3, ACSL3, GATA2, GLRX, VASH1, DLX1, P2RY2, PKMYT1, SMIM20, UCK1, CARD14, KRT19, AP2S1, FADS1, TMEM208, FLVCR1, DDAH2, SNX14, FOXK2, APPBP2, CSRP2, TRIM3, PSD4, DPM2, GFPT2, ARHGAP26, RAPGEFL1, CCDC83, SPIRE2, BEST1, SP6, EIF3J, CASTOR1, FBRSL1, CDH1, GLMP, EPB41L3, SPINDOC, PXK, NOS3, TUBA3D, FBXL4, IGF1R, ADCY1, NUP35, MVD, MIA2, HSD17B11, RNF138, KRT10, TNFRSF10B, ST6GALNAC4, TSHZ1, CDC42EP3, PSAP, SYNJ1, TRPM8, PPP1R3D, HOXB13, SPDEF, EPS8L2, TPD52L1, SLPI, MORF4L2, METTL9, MYPN, DIPK2A, EPHB3, AFF3, TP53BP2, NEK6, CCNG2, ASS1, TMEM164, OAS1, TOR1A, SERPINB8, DUSP8, GUCD1, MARCHF9, SAPCD2, FGF13, NXPE3, CREB1, DLG5, ZBTB37, SHROOM1, ATOSA, GPSM1, GMCL1, SSX2IP, EOLA1, FGD6, TBC1D13, PRODH, RALGPS2, CPT1A, RNF144A, COL26A1, SLITRK3, MESP1, DGCR6, PRUNE2, MCUR1, IRF6, AK3, MICALL1, IP6K3, PSENEN, ISOC1, HMGXB3, UGT2B28, RASEF, ZBED3, TRIM16, STK39, LACTB2, C14orf132, H1-2, SCRIB, ADAM10, WTIP, FUNDC2, SLC25A48, TSPAN5, RALGDS, MICAL2, CEP192, ALAD, PRR7, FBN1, DHRS7, LTO1, SEC24B, VASH2, TBX15, CAMSAP2, INPP5A, HSD11B2, RNF44, CRISP3, MAPK4, FAM219A, POU2AF1, TAF4B, TUBA3E, BNIP3, TYMS, SFMBT1, SAMD8, DENND5B, PITPNM2, ECI2, C6orf141, C13orf46, EHD3, KBTBD11, ANK3, SYT7, TBC1D9, TNFRSF19, COL18A1, OGDHL, SEC61B, NUP133, TNFSF15, GNAL, AKR7A2, PIP5KL1, HLA-B, FIGNL1, MYL12A, TBKBP1, OTOF, FOXB2, LIMD1, SPATA18, CFAP70, ARMH4, FMNL2, PARD6G, DBT, RIOX2, MTUS1, MSI1, PDGFRL, IDI1, COTL1, SLC27A6, FNBP1, INHBC, EBAG9, EAF1, DNHD1, SDC2, RASL10A, TLR6, NQO1
